Paper: PMC12141735
Source: Rummagene, which extracts columns of genes from supplementary tables. Genes are given as human symbols even where the study used another organism, and not in the table's order.

Column: 41419_2025_7759_MOESM1_ESM.pdf-18-FAM120A
Genes (42): DAP3 TRIM25 DDX5 PRPF8 AKAP1 EXOSC10 DROSHA SP1 SND1 CPSF4 MOV10 CDK1 HNRNPU DHX36 NOLC1 RBM20 PUM1 LARP1 MSI2 RBM7 BCLAF1 DDX54 DGCR8 RPS3 SNRPA HNRNPA2B1 EIF4A3 TAF15 ZNF800 HNRNPM CTCF HNRNPL METTL3 AQR GRSF1 MSI1 CENPC DDX42 FIP1L1 CSTF2T ILF3 MTDH

Column: 41419_2025_7759_MOESM1_ESM.pdf-19-FMR1
Genes (42): RBM12 FXR1 TRA2B SFPQ RBM15 QKI RBFOX1 SRSF2 FUBP3 KHDRBS1 FXR2 RBM10 SRSF3 SRSF7 RBM47 LIN28A MARF1 PABPC4 AATF ATXN2 GRWD1 DDX21 CPSF1 NIPBL CPSF7 EIF3A HDLBP RBM15B G3BP2 NUDT16L1 RBM4 YBX3 FTO SRSF9 SRRM4 ZCCHC14 XRN2 SOX2 RBM22 TFIP11 METTL1 WDR4

Column: 41419_2025_7759_MOESM1_ESM.pdf-20-GEMIN5
Genes (34): SF3B1 GNL3 YTHDF3 SMNDC1 OAS1 SSB ZC3H11A GTF2F1 NONO MBNL1 SF3A3 UTP3 NAT10 RTCB SLTM LARP4B HLTF MTA1 TNRC6A TRA2A PRPF4 RBPMS SERBP1 ZC3H7B RBM27 RNF10 POLR2A SRSF6 SF3B4 WDR33 RO60 TOP3B HNRNPD KHSRP

Column: 41419_2025_7759_MOESM1_ESM.pdf-22-RBP_Name
Genes (8): SRSF2 SNRPA NONO PABPC1 FUS RBMY1A1 RBFOX1 PTBP1

Column: 41419_2025_7759_MOESM1_ESM.pdf-24-EIF4B
Genes (7): MBNL1 EIF4B KHSRP QKI SRSF9 RBMX YTHDC1

Column: 41419_2025_7759_MOESM1_ESM.pdf-26-ELAVL1
Genes (5): RBMX SRSF10 ELAVL1 SRSF1 KHDRBS3

Column: 41419_2025_7759_MOESM1_ESM.pdf-29-symbol
Genes (24): SQSTM1 HSF1 GPX4 RB1 TP53 MT1G ATF4 HSPB1 AKR1C2 CISD1 AKR1C1 HMOX1 HSPA5 FTMT MUC1 NQO1 AKR1C3 NFE2L2 SLC7A11 SLC3A2 GCLC FANCD2 SLC40A1 FTH1

Column: 41419_2025_7759_MOESM1_ESM.pdf-30-SLC7A11
Genes (30): NFS1 CD44 HELLS ACSL3 CISD2 PML TP63 SCD ENPP2 SQSTM1 FTH1 CDKN1A NF2 PRDX6 GPX4 TP53 SLC7A11 CBS OTUB1 ISCU MTOR BRD4 FH SLC40A1 SRC VDAC2 FADS2 NFE2L2 SESN2 STAT3

Column: 41419_2025_7759_MOESM1_ESM.pdf-31-ARNTL
Genes (36): RRM2 PLIN2 AKR1C2 RPTOR HSPA5 PIR SIRT3 FZD7 SCD LAMP2 DAZAP1 HIF1A CHMP6 ZFP36 JUN NFE2L2 CAV1 SLC16A1 AKR1C1 CA9 PROM2 SREBF2 CBS PIK3CA GCLC FTL NR4A1 GPX4 GCH1 CHMP5 AIFM2 TMBIM4 AKR1C3 SREBF1 P4HB HCAR1

Column: 41419_2025_7759_MOESM1_ESM.pdf-32-NT5DC2
Genes (31): NCOA3 SCD BRD3 SUV39H1 FTH1 BRD4 FNDC5 PARK7 NFE2L2 ACOT1 HSF1 CDKN1A ATF2 STAT3 GPX4 FTMT BCAT2 PLA2G6 NEDD4L GLRX5 BRDT DECR1 CDH1 TF BRD2 SLC7A11 ALDH3A2 SQSTM1 STK11 FXN NR5A2

Column: 41419_2025_7759_MOESM1_ESM.pdf-33-MTOR
Genes (38): IDH2 NUPR1 VDR TFAP2A AHCY GDF15 PRDX1 COPZ1 MTF1 LAMP2 PROM2 NOS2 RELA ZFP36 FXN ABHD12 PANX2 TFAM PPARA PRKAA2 SIAH2 CHMP5 PPP1R13L USP35 RNF113A CBS HSF1 CHMP6 NFE2L2 HMOX1 NEDD4 ARF6 SLC7A11 AIFM2 CP PARK7 KDM3B AR

Column: 41419_2025_7759_MOESM1_ESM.pdf-34-PLA2G6
Genes (37): BEX1 PARP12 PARP11 PARP8 FTMT FABP4 PARP15 SLC7A11 SCD CREB5 TFRC PARP10 PARP9 RRM2 GPX4 PARP1 SENP1 TXN PLA2G6 PARP16 CREB3 AKT1S1 HIF1A FGF21 PARP2 RPTOR PARP4 PDSS2 CDH1 GOT1 CREB1 PARP14 PARP6 MTOR ASAH2 PARP3 MLST8

Column: 41419_2025_7759_MOESM1_ESM.pdf-35-SIRT1
Genes (31): PRDX6 KDM4A NF2 TMSB4X CHMP1A SOX2 ADAMTS13 CDC25A EZH2 SIRT2 ENPP2 SIRT6 TMSB4Y PROK2 PEDS1 CBS RBMS1 CAMKK2 SRSF9 CDH1 MEF2C G6PD MGST1 TYRO3 VCP HSPB1 ETV4 KIF20A MPC1 SMPD1 ECH1

Column: 41419_2025_7759_MOESM1_ESM.pdf-36-CAV1
Genes (30): CISD2 MLST8 PRR5 SESN2 FTL MTOR KLHDC3 TRIB2 OTUB1 GSTM1 MARCHF5 FTH1 MAPKAP1 PDK4 CISD3 MS4A15 FURIN SLC7A11 RICTOR PTPN18 IL6 ADIPOQ GPX4 DHODH GALNT14 TERT PPARD ABCC5 ENO3 LCN2

Column: 41419_2025_7759_MOESM1_ESM.pdf-38-geneName
Genes (39): RANBP1 MRPL19 ARF6 MDM2 SLC7A1 RCC2 TNPO1 PTP4A2 GINS1 BRD4 LUC7L2 RPS10-NUDT3 DAZAP1 SFPQ MARCHF6 ARPP19 SETD5 SRSF1 DDX17 BIRC6 TMED2 SOD2 NUDT3 ERC1 HNRNPL ACTB TM9SF3 TNRC6B LARP1 RDX CELF1 HNRNPU NUP155 EIF2S3 MED13 PCBP2 MATR3 HELLS CAMTA1

Column: 41419_2025_7759_MOESM1_ESM.pdf-39-CSNK1A1
Genes (41): LSM12 MSI2 PPP1CB ZNF703 CANX ATXN2 SRRM2 RLIM SREK1 DYRK1A HAPSTR1 DR1 SFT2D2 DCUN1D1 HNRNPA2B1 SRRM1 NUCLEOLIN NFIA CSDE1 TAOK1 GATAD2B MAP4 MARCKS TOR1AIP2 SPCS3 ZFR SYNCRIP NF1 FMC1-LUC7L2 DLG1 TMPO RBPJ DPP8 SPDYA SKP2 CCNI NUCKS1 ELAVL1 ZNF121 GPBP1 CDC42

Column: 41419_2025_7759_MOESM1_ESM.pdf-40-STARD7
Genes (42): TMOD3 ERBIN LARP4B MED13L MKLN1 NFAT5 CORO1C PHF10 ZSWIM6 EIF5A CBX5 REST ARB2A LONP2 TMEM33 MAZ ANKRD17 HP1BP3 TNKS2 PRKAR1A ARGLU1 ATRX SRPK2 GOLPH3 SET PTP4A1 SCD HNRNPR C6orf62 TES RO60 TASOR2 RBM39 PFN1 SEH1L DDX6 NUFIP2 APLP2 KPNB1 GLS PTBP3 KHSRP

Column: 41419_2025_7759_MOESM1_ESM.pdf-41-TMBIM6
Genes (40): LIN7C STRN3 UHMK1 FUBP1 SP1 ARIH1 UBE2N G3BP1 ATP2A2 HMGN2 VMA21 PITPNB RMND5A PAFAH1B2 LARP4 RSRC1 RERE PTPN11 CTNNB1 CAPZA2 ADK UBXN7 CUX1 PDE3A HDAC2 ENAH HNRNPA0 RAB6A NAP1L1 GATAD2A EXOSC6 PPP4R2 PARD3 CSTF3 MBNL1 DAZAP2 BASP1 TAF15 ARPC4-TTLL3 SKI

Column: 41419_2025_7759_MOESM1_ESM.pdf-42-AC017083_3
Genes (41): PDS5B ATL2 C5orf15 AMD1 EIF5 UBE2K GPI H2AZ2 WNK1 XPO1 PAFAH1B1 MLEC SEC63 FMR1 UBE2D3 ACIN1 UFM1 DCUN1D4 NSUN2 PSMD11 PUM2 TMEM248 EIF4G3 SRSF11 ERH THRAP3 SUB1 TMEM97 ZFAND1 RC3H2 PTBP2 NFYC MRPS27 GSK3B SRPK1 PTGES3 SAR1A MTPN ZMYM2 UBE3A KPNA6

Column: 41419_2025_7759_MOESM1_ESM.pdf-43-BAZ2B
Genes (42): RC3H1 TP53 ETNK1 RBM15 TMED7 RNF169 ZFHX3 ATXN1 PAWR ANKRD11 TBL1XR1 TMX1 ATXN2L WDR33 DYNC1LI2 DAGLB ROBO1 CDKAL1 CACUL1 ARK2N ZRANB2 ATF7IP PPP1R15B TRA2B SERBP1 KDM5C TRA2A MPRIP PHIP CLTC BRIP1 SDC4 ILF3 KDELR2 TMTC3 ARL6IP1 TIAL1 PTEN TMEM65 ELK4 PBX3 PTK2

Column: 41419_2025_7759_MOESM1_ESM.pdf-44-R3HDM2
Genes (37): HELZ ARPC4 JPT1 QSER1 WAPL CSNK1E RAD51B TRIO EVI5 POMK SPAG9 NHLRC2 TOP1 WWTR1 MRPS6 ZC3H11A LSM14A AP2B1 PPP1R12A BCLAF1 TMED7-TICAM2 BAZ1B ZNF207 PKN2 TLK1 ZFX FOXN3 EIF2AK2 CDC42SE1 TXNRD1 TRIM33 PPP3R1 CDC27 C5orf24 NUDT19 SOCS4 RAB12

Column: 41419_2025_7759_MOESM1_ESM.pdf-45-CBFB
Genes (42): DICER1 CNOT6 ALKBH5 SUDS3 ARCN1 NAA25 HNRNPH3 CLINT1 PGK1 MLLT10 PAPOLA QKI CCNY KAT6A MRPS30 STK4 SMS TCERG1 GSR FKBP1A SLC38A1 EIF4G2 SNX5 PRELID3B TMEM245 B4GALT1 CSNK2A1 FNDC3B CNOT2 YY1 SPIN1 CPSF6 HNRNPC SRSF9 ARHGAP5 GSPT1 AKAP10 ZMPSTE24 LMBR1 RBM27 CCND1 PTPRS

Column: 41419_2025_7759_MOESM1_ESM.pdf-46-SLC25A36
Genes (42): CNOT1 SMU1 IQGAP1 CALU DEK CBX3 SEPTIN7 SUMO1 MOB1A SEPTIN11 TCF12 CENPA KHDC4 RBM25 FXR1 LARS1 SORT1 OVOL2 PANK2 SOX4 SSR1 SRSF6 LRPPRC GPD2 BTF3L4 ACLY WDR36 ANP32A RAB14 AEBP2 EXOC4 NUP153 XPO4 MTHFD1L RAP1B TULP4 PUM1 ATF2 VHL CTDSPL2 TLE3 GNL3L

Column: 41419_2025_7759_MOESM1_ESM.pdf-47-SS18
Genes (42): LBR RBMX FARP1 CEBPG CDC42BPA ATAD2 PDIA4 FOXK1 CMPK1 NUDT21 DST ASAP1 NCAPG2 PDCD4 ZNF148 ANP32E EEIG2 MAPK1IP1L AGPAT3 MMS22L COP1 CNBP NFIB NSD3 HNRNPH1 SON YWHAG KDM6A SRP9 ZFAND3 WDR43 RHBDD1 MIDN CALM2 WWC2 PDZD8 FRMD5 TPM3 U2SURP TMEM209 NONO GPBP1L1

Column: 41419_2025_7759_MOESM1_ESM.pdf-48-JMJD1C
Genes (36): LSAMP EFNA5 DCP2 PAK2 RCC1 LRBA CTNND1 ZBED6 GRB2 TTC3 SP3 SLC5A3 SLC60A2 SMARCC1 DAG1 EIF5AL1 ANKRD28 NRAS MRPL42 HNRNPAB MOB1B ANKS1B ZNF664 RFLNA UHRF1 OGA SUMO2 N4BP2L2 SF3B3 LCLAT1 FNIP1 FAR1 GNG12 RBM12B KPNA4 RIMOC1

Column: 41419_2025_7759_MOESM3_ESM.pdf-4-circTFRC
Genes (11): SCD TP53 SRSF9 ATF2 GAPDH TFRC HELLS BRD4 CKAP5 DAZAP1 ARF6
